Paper: PMC7614743
Gene lists read by software from the paper's tables and supplementary files (Rummagene). Names were converted to human gene symbols, whatever the organism studied; row order is not kept.

Column: EMS178539-supplement-Supplementary_Tables.xlsx-Suppl_Table_8-Unnamed_4
Caption: loadings >0.30. For full details on the GPF loadings, correlations, and model fit, see **Supplementary Table 1**
Genes (13): KIFC1, TAOK2, RALYL, ZNF106, MOV10, SMOC2, VPS54, MAN2C1, GPR148, SLC8A3, WDR20, RAI14, LHFPL2

Column: EMS178539-supplement-Supplementary_Tables.xlsx-Suppl_Table_10-Unnamed_2
Caption: loadings >0.30. For full details on the GPF loadings, correlations, and model fit, see **Supplementary Table 1**
Genes (16): LHFPL2, KIFC1, RALYL, TNFRSF25, MOV10, SLC8A3, RAI14, MAN2C1, WDR20, SMOC2, VPS54, BRD2, HOXA9, GPR148, TAOK2, ZNF106

Column: EMS178539-supplement-Supplementary_Tables.xlsx-Suppl_Table_13-Unnamed_8
Caption: loadings >0.30. For full details on the GPF loadings, correlations, and model fit, see **Supplementary Table 1**
Genes (16): HHIPL1, ESAM, GABBR2, SGSM2, TSNARE1, HPCAL1, AMPH, PRKCZ, CCN5, TAOK2, CUX2, TFAP2D, ALAS1, MST1R, MACROD1, CHRM2

Column: EMS178539.pdf-2-Gene
Genes (13): TAOK2, ZNF106, MAN2C1, BRD2, KIFC1, SMOC2, HOXA9, WDR20, RAI14, VPS54, MOV10, RALYL, LHFPL2
